Paper: PMC10411519
Source: Rummagene, which extracts columns of genes from supplementary tables. Genes are given as human symbols even where the study used another organism, and not in the table's order.

Column: v1.xml-TABLE_1-Protein
Genes (10): CDH1, CDH5, CSH1, HLA-G, ITGA1, ITGA6, KRT7, MMP9, PECAM1, PSG1
